Paper: PMC10262276
Gene lists read by software from the paper's tables and supplementary files (Rummagene). Names were converted to human gene symbols, whatever the organism studied; row order is not kept.

Column: ol3c00845_si_001.pdf-89-Atom
Caption: ol3c00845_si_001.pdf
Genes (5): C9, BBS9, F3, SUPT20H, F2

Column: ol3c00845_si_001.pdf-91-Atom
Caption: ol3c00845_si_001.pdf
Genes (14): BBS9, C6, C9, C3, PLAC8, SUPT20H, C4A, TBL1XR1, C2, F2, C7, C5, F3, C12orf57

Column: ol3c00845_si_001.pdf-92-Atom
Caption: ol3c00845_si_001.pdf
Genes (9): SUPT20H, C3, C5, PLAC8, C4A, C2, C9, F3, C12orf57

Column: ol3c00845_si_001.pdf-92-Atom_1
Caption: ol3c00845_si_001.pdf
Genes (12): C5, PLAC8, C2, C4A, C7, TBL1XR1, SUPT20H, BBS9, C9, C3, C12orf57, C6

Column: ol3c00845_si_001.pdf-92-Atom_2
Caption: ol3c00845_si_001.pdf
Genes (9): C5, BBS9, C2, C7, TBL1XR1, C6, C4A, C12orf57, SUPT20H

Column: ol3c00845_si_001.pdf-93-Atom
Caption: ol3c00845_si_001.pdf
Genes (7): C4A, C3, PLAC8, C2, C6, C12orf57, C9

Column: ol3c00845_si_001.pdf-93-Atom_1; ol3c00845_si_001.pdf-95-Atom_2
Caption: ol3c00845_si_001.pdf
Genes (9): C4A, C9, C2, C3, C5, PLAC8, C12orf57, SUPT20H, C6

Column: ol3c00845_si_001.pdf-93-Atom_2
Caption: ol3c00845_si_001.pdf
Genes (11): C9, C12orf57, C5, SUPT20H, C3, PLAC8, C7, BBS9, TBL1XR1, C6, C4A

Column: ol3c00845_si_001.pdf-93-Atom_3
Caption: ol3c00845_si_001.pdf
Genes (9): F3, C4A, C6, C3, F2, BBS9, C5, PLAC8, C2

Column: ol3c00845_si_001.pdf-93-Atom_4
Caption: ol3c00845_si_001.pdf
Genes (6): C7, C4A, C6, C2, C5, BBS9

Column: ol3c00845_si_001.pdf-95-Atom
Caption: ol3c00845_si_001.pdf
Genes (9): C2, C6, C9, C12orf57, C3, C4A, C7, TBL1XR1, PLAC8

Column: ol3c00845_si_001.pdf-95-Atom_1
Caption: ol3c00845_si_001.pdf
Genes (8): C2, C5, C12orf57, C9, PLAC8, C4A, SUPT20H, C3

Column: ol3c00845_si_001.pdf-95-Atom_3
Caption: ol3c00845_si_001.pdf
Genes (10): C9, C5, C3, PLAC8, C7, C4A, C12orf57, BBS9, C6, SUPT20H

Column: ol3c00845_si_001.pdf-98-Atom_2
Caption: ol3c00845_si_001.pdf
Genes (5): BBS9, F3, SUPT20H, F2, TBL1XR1
